Paper: PMC13585405
Gene lists read by software from the paper's tables and supplementary files (Rummagene). Names were converted to human gene symbols, whatever the organism studied; row order is not kept.

Column: UEG2-14-e70250-s001.docx-3-Supplementary_Table_4_Fluorochrome-conjugated_monoclonal_antibodies_used_for_the_identification_of_CD25high_regulatory_T_lymphocytes
Genes (7): CCR2 CCR5 CCR6 CD27 CD4 CD8A SELL
